Gene lists read by software from the paper's tables and supplementary files (Rummagene). Names were converted to human gene symbols, whatever the organism studied; row order is not kept.

Genes (5): C3, C4A, C5, C6, C7
Column: mmc1.pdf-4-C2; mmc6.pdf-15-C2

Genes (962): ABL1, ABL2, ACACB, ACE, ACKR1, ACKR3, ACKR4, ACP5, ACTA2, ACTG2, ACVR1, ACVR1B, ACVR2A, ACVRL1, ADGRA2, ADGRA3, ADGRE2, ADGRE5, ADGRF1, ADGRF3, ADGRF5, ADGRG1, ADGRG3, ADGRG5, ADGRG6, ADGRL1, ADGRL2, ADGRL4, ADGRV1, ADIPOQ, ADIRF, ADM2, AGR2, AHI1, AHR, AIF1, AKT1, ALCAM, ALOX5AP, ANGPT1, ANGPT2, ANGPTL1, ANKRD1, ANXA1, ANXA2, ANXA4, APOA1, APOC1, APOD, APOE, APP, AQP3, AR, AREG, ARF1, ARG1, ARHGDIB, ARID5B, ATF3, ATG10, ATG12, ATG5, ATM, ATP5F1B, ATP5F1E, ATR, AXL, AZGP1, AZU1, B2M, B3GNT7, BAG3, BASP1, BAX, BBLN, BCL2, BCL2L1, BECN1, BEST1, BGN, BID, BIRC3, BIRC5, BMP1, BMP2, BMP3, BMP4, BMP5, BMP7, BMPR1A, BMPR2, BRAF, BRCA1, BST1, BST2, BTF3, BTG1, BTK, C11orf96, C1QA, C1QB, C1QC, C5AR2, CACNA1C, CALB1, CALD1, CALM1, CALM2, CALM3, CAMP, CASP3, CASP8, CASR, CAV1, CCDC80, CCL11, CCL13, CCL15, CCL17, CCL18, CCL19, CCL2, CCL20, CCL21, CCL22, CCL26, CCL28, CCL5, CCL8, CCND1, CCR1, CCR10, CCR2, CCR5, CCR7, CCRL2, CD14, CD163, CD164, CD19, CD1C, CD2, CD209, CD22, CD24, CD27, CD274, CD276, CD28, CD300A, CD33, CD34, CD36, CD37, CD38, CD3D, CD3E, CD3G, CD4, CD40, CD40LG, CD44, CD47, CD48, CD52, CD53, CD55, CD58, CD59, CD5L, CD63, CD68, CD69, CD70, CD74, CD79A, CD80, CD81, CD83, CD84, CD86, CD8A, CD8B, CD9, CD93, CDH1, CDH11, CDH19, CDH5, CDKN1A, CDKN3, CEACAM1, CEACAM6, CELSR1, CELSR2, CENPF, CFD, CFLAR, CHEK1, CHEK2, CHI3L1, CIDEA, CIITA, CLCF1, CLDN4, CLEC10A, CLEC12A, CLEC14A, CLEC1A, CLEC2B, CLEC2D, CLEC4A, CLEC4D, CLEC4E, CLEC5A, CLEC7A, CLOCK, CLU, CMKLR1, CNTFR, COL11A1, COL12A1, COL14A1, COL15A1, COL16A1, COL17A1, COL18A1, COL1A1, COL1A2, COL21A1, COL27A1, COL3A1, COL4A1, COL4A2, COL4A5, COL5A1, COL5A2, COL5A3, COL6A1, COL6A2, COL6A3, COL8A1, COL9A2, COL9A3, COTL1, COX4I2, COXFA4L2, CPA3, CPB1, CRIP1, CRP, CRYAB, CSF1, CSF1R, CSF2, CSF2RA, CSF2RB, CSF3, CSF3R, CSHL1, CSK, CSPG4, CST7, CSTB, CTLA4, CTNNB1, CTSD, CTSG, CTSW, CUZD1, CX3CL1, CX3CR1, CXCL10, CXCL12, CXCL13, CXCL14, CXCL16, CXCL17, CXCL5, CXCL8, CXCL9, CXCR1, CXCR2, CXCR3, CXCR4, CXCR5, CXCR6, CYP1B1, CYP2U1, CYSTM1, DCN, DDC, DDIT3, DDR1, DDR2, DHRS2, DLL1, DLL4, DMBT1, DNMT1, DNMT3A, DPP4, DPT, DST, DUSP1, DUSP2, DUSP4, DUSP5, DUSP6, EFNA1, EFNA4, EFNA5, EFNB1, EFNB2, EGF, EGFR, ELANE, EMP3, ENG, ENO1, ENTPD1, EOMES, EPCAM, EPHA2, EPHA3, EPHA4, EPHA7, EPHB2, EPHB3, EPHB4, EPHB6, EPOR, ERBB2, ERBB3, ESAM, ESR1, ETS1, ETV4, ETV5, EZH2, EZR, FABP4, FABP5, FAP, FAS, FASLG, FASN, FAU, FCER1G, FCGBP, FCRLA, FES, FFAR2, FFAR3, FFAR4, FGF1, FGF12, FGF13, FGF18, FGF2, FGF7, FGF9, FGFR1, FGFR2, FGFR3, FGG, FGR, FHIT, FKBP11, FKBP5, FLT1, FLT3LG, FN1, FOS, FOXF1, FOXP3, FPR1, FYB1, FYN, FZD1, FZD3, FZD4, FZD5, FZD6, FZD7, FZD8, G0S2, G6PD, GADD45B, GAS6, GATA3, GC, GCG, GDF15, GLUD1, GLUL, GNLY, GPBAR1, GPER1, GPNMB, GPR183, GPX1, GPX3, GSK3B, GSN, GSTP1, GZMA, GZMB, GZMH, GZMK, H2AZ1, H4C3, HAVCR2, HBB, HCK, HCST, HDAC1, HDAC11, HDAC3, HDAC4, HDAC5, HEXB, HEY1, HGF, HIF1A, HILPDA, HLA-DPA1, HLA-DPB1, HLA-DQA1, HLA-DRA, HMGB2, HMGCS1, HMGN2, HPGDS, HSD17B2, HSP90AA1, HSP90AB1, HSP90B1, HSPB1, HSPG2, HTT, IAPP, ICA1, ICAM1, ICAM2, ICAM3, ICOS, ICOSLG, IDO1, IER3, IFI27, IFI44L, IFI6, IFIH1, IFIT1, IFIT3, IFITM1, IFITM3, IFNAR1, IFNAR2, IFNG, IFNGR1, IFNGR2, IGF1, IGF1R, IGF2, IGF2R, IGFBP3, IGFBP5, IGFBP6, IGFBP7, IKZF3, IL10, IL10RA, IL10RB, IL11, IL11RA, IL12A, IL12B, IL12RB1, IL12RB2, IL13RA1, IL15, IL15RA, IL16, IL17A, IL17B, IL17D, IL17RA, IL17RB, IL17RE, IL18, IL18R1, IL1A, IL1B, IL1R1, IL1R2, IL1RAP, IL1RN, IL2, IL20, IL20RA, IL22RA1, IL23A, IL24, IL27RA, IL2RA, IL2RB, IL2RG, IL32, IL33, IL33R, IL34, IL36G, IL3RA, IL4R, IL6, IL6R, IL6ST, IL7, IL7R, INHA, INHBA, INHBB, INS, INSIG1, INSR, IRF3, IRF4, ISG15, ITGA1, ITGA2, ITGA3, ITGA5, ITGA6, ITGA8, ITGA9, ITGAE, ITGAL, ITGAM, ITGAV, ITGAX, ITGB1, ITGB2, ITGB4, ITGB5, ITGB6, ITGB8, ITK, ITM2A, ITM2B, JAG1, JAK1, JAK2, JCHAIN, JUN, JUNB, KDR, KIT, KITLG, KLF2, KLK3, KLRB1, KLRF1, KLRK1, KRAS, KRT1, KRT10, KRT13, KRT14, KRT15, KRT16, KRT17, KRT18, KRT19, KRT20, KRT23, KRT4, KRT5, KRT7, KRT8, KRT80, KRT86, LAG3, LAIR1, LAMA4, LAMP2, LAMP3, LCN2, LDB2, LDHA, LDLR, LEFTY1, LEP, LGALS1, LGALS3, LGALS3BP, LGALS9, LGR5, LIF, LIFR, LMNA, LMTK1, LPAR5, LTB, LTBR, LTF, LUM, LY6D, LY75, LYN, LYVE1, LYZ, MAF, MAML2, MAP2K1, MAPK13, MAPK14, MARCKSL1, MARCO, MB, MECOM, MERTK, MET, MFAP5, MGP, MIF, MKI67, MMP1, MMP12, MMP14, MMP19, MMP2, MMP7, MMP9, MPO, MRC1, MRC2, MS4A1, MS4A4A, MS4A6A, MSMB, MSR1, MST1R, MT1X, MT2A, MTOR, MX1, MXRA8, MYC, MYH11, MYH6, MYL12A, MYL4, MYL7, MYL9, MZB1, NACA, NANOG, NCAM1, NCR1, NDRG1, NELL2, NFKB1, NFKBIA, NGFR, NKG7, NLRC4, NLRC5, NLRP1, NLRP2, NLRP3, NOD2, NOSIP, NOTCH1, NOTCH2, NOTCH3, NPPC, NPR1, NPR2, NPR3, NR1H2, NR1H3, NR2F2, NR3C1, NRG1, NRXN1, NRXN3, NTRK2, NUPR1, NUSAP1, OAS1, OAS2, OAS3, OASL, OLFM4, OLR1, OSM, OSMR, P2RX5, PARP1, PCNA, PDCD1, PDCD1LG2, PDGFA, PDGFB, PDGFC, PDGFD, PDGFRA, PDGFRB, PDS5A, PECAM1, PFN1, PGF, PGK1, PGR, PHLDA2, PIGR, PLAC8, PLAC9, PLCG1, PLD3, PNOC, POU5F1, PPARA, PPARD, PPARG, PPIA, PRF1, PROX1, PRSS2, PRTN3, PSAP, PSCA, PSD3, PTEN, PTGDR2, PTGDS, PTGES, PTGES2, PTGES3, PTGIS, PTGS1, PTGS2, PTK2, PTK6, PTPRC, PTPRCAP, PTTG1, PXDN, QRFPR, RAC1, RAC2, RACK1, RAG1, RAMP1, RAMP3, RARA, RARB, RARG, RARRES1, RARRES2, RB1, RBM47, RBPJ, REG1A, RELA, RELT, RGCC, RGS1, RGS13, RGS2, RGS5, RIGI, RNF43, ROR1, RORA, RPL21, RPL22, RPL32, RPL34, RPL37, RPS4Y1, RSPO3, RUNX3, RXRA, RXRB, RYK, RYR2, S100A10, S100A2, S100A4, S100A6, S100A8, S100A9, S100B, S100P, SAT1, SCG5, SCGB3A1, SEC23A, SEC61G, SELENOP, SELL, SELPLG, SERPINA1, SERPINA3, SERPINB5, SERPINH1, SFN, SH3BGRL3, SIGIRR, SLA, SLC2A1, SLC40A1, SLCO2B1, SLPI, SMAD2, SMAD3, SMAD4, SMARCB1, SMO, SNAI1, SNAI2, SOD1, SOD2, SORBS1, SOSTDC1, SOX2, SOX4, SOX9, SPARCL1, SPINK1, SPOCK2, SPP1, SPRY2, SPRY4, SQLE, SQSTM1, SRC, SREBF1, SRGN, SRSF2, SST, ST6GAL1, ST6GALNAC3, STAT1, STAT3, STAT4, STAT5A, STAT5B, STAT6, STMN1, SYK, TACSTD2, TAGLN, TAP1, TAP2, TBX21, TCAP, TCF7, TCL1A, TEK, TFEB, TGFB1, TGFB2, TGFB3, TGFBI, TGFBR1, TGFBR2, THBS1, THBS2, THSD4, TIE1, TIGIT, TIMP1, TLR1, TLR2, TLR3, TLR4, TLR5, TLR7, TLR8, TM4SF1, TNF, TNFAIP6, TNFRSF10A, TNFRSF10B, TNFRSF10D, TNFRSF11A, TNFRSF11B, TNFRSF12A, TNFRSF13B, TNFRSF14, TNFRSF17, TNFRSF18, TNFRSF19, TNFRSF1A, TNFRSF1B, TNFRSF21, TNFRSF4, TNFRSF9, TNFSF10, TNFSF12, TNFSF13B, TNFSF14, TNFSF15, TNFSF4, TNFSF8, TNFSF9, TNNC1, TNNT2, TOP2A, TOX, TP53, TPI1, TPM1, TPM2, TPT1, TSC22D1, TSHZ2, TTN, TTR, TUBB, TUBB4B, TWIST1, TWIST2, TXK, TYK2, TYMS, TYROBP, UBA52, UBE2C, UPK3A, VCAM1, VCAN, VEGFA, VEGFB, VEGFC, VEGFD, VHL, VIM, VPREB3, VSIR, VTN, VWA1, VWF, WIF1, WNT10B, WNT11, WNT3, WNT5A, WNT5B, WNT7A, WNT7B, WNT9A, XBP1, XKR4, YBX3, YES1, ZBTB16, ZFP36
Column: mmc3.xlsx-TableS2-Table_S2_List_of_Genes_in_the_CosMx_1000-plex_RNA_panel_related_to_Figure_1

Paper: PMC12208320
